Paper: PMC7454216
Gene lists read by software from the paper's tables and supplementary files (Rummagene). Names were converted to human gene symbols, whatever the organism studied; row order is not kept.

Column: OS-12-1261-s001.xlsx-DEGs-Symbol
Caption: identified. Of these, 100 were up‐regulated and 88 were down‐regulated (Fig. 2B and Table **S1**)  Table S1 The list of 188 differentially expressed genes  Click here for additional data file
Genes (156): TPM3, CCL28, FAXDC2, KDELR2, TRIM2, TXNDC5, TBC1D22B, NMRK1, SPAAR, TMEM185B, DDB2, TFDP2, SRPRB, LRRC10B, KLHDC2, EPDR1, GALNT15, PCMTD2, ZNF318, PPP2R5D, RPF2, BICC1, ZNF597, CBR4, ISCU, LRCH2, BRD8, SLFN11, MCC, NUDT7, TNFAIP6, TAAR6, WDR45B, EMC1, RALBP1, ELOA, SRGAP2B, CCNG2, TDRD7, PDIA6, UBALD2, ACER2, SLC16A1, TP53BP1, TSHZ1, FOXN3, ZNF473, HSPA13, MAT2A, SYNRG, NDUFA1, RASL11A, CAMTA2, ERO1A, PTGS1, GOLT1B, STT3A, PKIG, PDE5A, THYN1, SPRY4, YRDC, PRKG1, RANBP17, MBL2, PELI2, VEZF1, TTBK2, GATAD2B, PLD2, EFHC1, GTF2I, CTSG, OR52B6, SATB1, SLC20A2, RBL2, DHTKD1, LAMC1, SRD5A3, DTNA, COL12A1, ADGRE2, AGL, PACC1, POFUT4, KRABD1, KLF10, MARF1, PTER, DCAF8, DOCK11, CBLL1, VWA5A, RAP2B, HECA, FECH, ZNF436, TREM1, MAP2K1, PNO1, STEAP3, COA5, ELOVL4, APOBEC3C, FBXO32, ARL17A, DAAM1, TNRC6B, ROBO1, TMEM248, TP53INP1, IAH1, JAM3, NUMA1, MGAT5, MCEE, MID1, VAMP1, GRPEL1, ZBTB9, CAVIN3, TGOLN2, SLC17A9, SVIL, A2M, DUSP6, TRAF3, EBF1, DERL1, AGTR1, ZNF385D, SDE2, CD55, ANKRA2, NBR1, TM9SF4, YPEL3, KIR2DL3, MIMS1, CBR1, SLC19A2, NUDT19, ADPGK, PCOLCE, SLC25A27, ELAPOR2, DAPK1, CMTM7, JMJD6, PNP, KLHL24, KAT2B, CYB5R1, LETMD1, RNF4

Column: OS-12-1261-s002.xlsx-Sheet1-Nodes
Caption: and 483 pairs of interactions. Topological property of each node is displayed in Table **S2**  Table S2 Topological property of each node of the protein–protein interaction network  Click here for additional data file
Genes (128): EBF1, TP53INP1, FOXN3, ISCU, RPF2, NDUFA1, DERL1, ROBO1, EMC1, YPEL3, DCAF8, KLHDC2, KLHL24, KAT2B, TNRC6B, GATAD2B, MAP2K1, TTBK2, ACER2, SLC16A1, KRABD1, TDRD7, DTNA, CBR4, CCL28, PCMTD2, GOLT1B, RALBP1, DDB2, RBL2, MCEE, SDE2, KLF10, DAAM1, PCOLCE, MARF1, TSHZ1, LETMD1, KDELR2, MID1, TP53BP1, ERO1A, TCFL5, UBALD2, PDE5A, TXNDC5, SVIL, VEZF1, PLD2, GRPEL1, RAP2B, NUDT7, YRDC, PELI2, SRD5A3, NBR1, RPL4, PDIA6, CAVIN3, SPRY4, ZBTB9, SRPRB, ANKRA2, TPM3, TMEM248, STEAP3, TRAF3, ELOVL4, ADPGK, DHTKD1, ADGRE2, CYB5R1, RNF4, NUMA1, TFDP2, COA5, TGOLN2, HECA, PPP2R5D, AGL, TMEM185B, CBR1, ZNF597, TBC1D22B, TREM1, LRCH2, TRIM2, BRD8, FECH, WDR45B, FBXO32, SLC20A2, DAPK1, LAMC1, CD55, SLC19A2, AGTR1, DOCK11, ZNF436, ZNF473, PRKG1, CCNG2, VAMP1, PNP, TAAR6, A2M, CTSG, ELOA, GTF2I, BICC1, COL12A1, PTGS1, PTER, PNO1, HSPA13, LRRC10B, RASL11A, CBLL1, STT3A, ARL17A, MAT2A, DUSP6, MBL2, NUDT19, JMJD6, SATB1, NMRK1, TNFAIP6

Column: OS-12-1261.nxml--Primer
Caption: Ten female AIS patients (mean age = **1**)  The forward and reverse primers of genes and GAPDH normalizer for RT‐PCRMAP2K1ReversePRKG1DUSP6KAT2BCCNG2GAPDH
Genes (6): CCNG2, GAPDH, PRKG1, KAT2B, MAP2K1, DUSP6
